Paper: PMC10935995
Gene lists read by software from the paper's tables and supplementary files (Rummagene). Names were converted to human gene symbols, whatever the organism studied; row order is not kept.

Column: 12979_2024_416_MOESM1_ESM.docx-0-Unnamed_1
Genes (7): CD28 CD4 NCAM1 CD8A B3GAT1 CD27 CD38
